Gene lists read by software from the paper's tables and supplementary files (Rummagene). Names were converted to human gene symbols, whatever the organism studied; row order is not kept.

Genes (80): TNFRSF11B, PDGFRA, IFNGR1, EDA2R, TGFBR1, IL6ST, IL6, LIF, CCL27, ACVR1, CSF2, FLT1, TGFB3, LTBR, PDGFB, IFNAR1, CCL20, TGFB2, CSF1, IL1R2, IL2RG, CSF1R, IL7R, INHBB, BMPR1B, INHBA, IL1A, TNFRSF1B, CXCL10, IL1R1, IFNGR2, BMPR1A, PPBP, ACVR2A, VEGFC, TGFBR2, IL10RB, CCL7, NGFR, VEGFD, CCL8, CCL11, VEGFB, CD40, CCL2, CCR5, KDR, CXCL14, CXCL1, TNFRSF12A, CXCL16, IL4R, PDGFRB, CCR1, GHR, CCL3, IL11, TNFSF9, CSF2RA, IFNAR2, CXCL12, IL5, CXCL5, PDGFA, IL13RA1, OSMR, CCL4, FAS, BMPR2, PF4, TNFSF13B, CXCL2, ACVR1B, TNFRSF1A, KITLG, PDGFC, IL17RA, TNFRSF21, EGFR, CLCF1
Column: mmc2.xlsx-KEGG_CYTOKINE_CYTOKINE_RECEPTOR-PROBE; mmc2.xlsx-KEGG_CYTOKINE_CYTOKINE_RECEPTOR-GENE_SYMBOL
Caption: Supplemental Table 2GSEA summary files showing genes in each gene set. Green indicated that gene is present on leading edge when comparing KE versus KCE pancreatic fibroblast culture gene expression

Genes (104): RAP1B, CCL2, RHOA, CXCL2, PXN, MAPK1, GNG8, GNAI1, PLCB4, PRKX, WASL, GNG2, SOS2, TIAM1, PARD3, NRAS, CDC42, AKT1, CCL8, PF4, GRK2, GNG11, ROCK1, GSK3B, CCR1, AKT2, ELMO1, PLCB1, HRAS, KRAS, GNG5, ADCY6, IKBKB, CXCL14, GNAI2, GRK5, CXCL5, PTK2B, CCL20, GNB5, BRAF, CCL11, GNAI3, GNB2, PRKACB, MAP2K1, ADCY1, ARRB2, GNB4, NCF1, AKT3, GNB1, STAT3, PIK3R3, SHC1, CCL27, CXCL16, NFKB1, ADCY5, ADCY7, PIK3R2, NFKBIA, PPBP, CCL3, SHC4, VAV2, CXCL10, RAC2, RAF1, CCR5, STAT1, GRB2, CRKL, CXCL1, BCAR1, RELA, CXCL12, CRK, CSK, PIK3CA, CCL4, RAC1, PRKCD, PIK3R1, JAK2, RAP1A, GNG10, GSK3A, PLCB3, CHUK, MAPK3, IKBKG, PRKACA, CCL7, GRK6, PAK1, HCK, PIK3CD, GNG12, STAT5B, PIK3CB, PTK2, ROCK2, ADCY3
Column: mmc2.xlsx-KEGG_CHEMOKINE_SIGNALING_PATHWA-PROBE; mmc2.xlsx-KEGG_CHEMOKINE_SIGNALING_PATHWA-GENE_SYMBOL
Caption: Supplemental Table 2GSEA summary files showing genes in each gene set. Green indicated that gene is present on leading edge when comparing KE versus KCE pancreatic fibroblast culture gene expression

Genes (511): IGF2R, NCF4, CCR1, GNL2, VEGFD, SIPA1, PDLIM2, RBBP4, GRB10, SSH1, LMO4, DIXDC1, SNF8, PHC1, CD40, NLK, SLC1A5, TIAL1, NFIA, DKK2, CDK2AP2, EGR3, TYROBP, ABR, RIN1, PCDH7, PRKAG2, MEF2C, PLA1A, TAGLN2, SS18, UBTF, SH3BP4, CBLB, NRXN3, PGM1, PDGFRA, DALRD3, HDDC3, MID1, IGF1, FXYD5, SP3, ERF, NFKB1, ENPP2, SH3BP5L, RPL23, YARS1, CALD1, AMD1, TRIP10, MOAP1, TFB1M, ARPC5L, RAB11A, QSER1, LSP1, FLNB, ALDH16A1, MBNL1, LTBP3, HIVEP2, MAPK14, RASA2, SMAD3, TIMM44, ABL1, TGFB3, POLD4, YIF1A, FEM1C, EMC3, CUEDC1, FZD6, CCL20, OSBPL3, UBE2E3, GDNF, CAST, ESRRA, ARHGEF2, DZIP1, GAB2, OMA1, PRKACB, CRK, BUB1B, ACTB, RAB10, HM13, RPS6KA4, RPL11, ITPR3, RPS20, NCALD, POLR1D, SLC20A2, BCL3, SH2B3, RUVBL1, FOXRED1, WDR81, CD2AP, MYH10, CMAS, NKX2-8, BIN3, CALM2, TSC22D4, VAMP8, SMG6, STRBP, TCP11L2, CDC42SE1, H3-3A, RAP2C, LIMK2, LNX2, SH3KBP1, CREB3, UBE2L3, BABAM2, GCNT2, EGFL7, COXFA4, MAP4K4, MOSPD1, GPX1, MYO10, UBE2B, DOCK4, TLN1, KPNB1, ST13, ETNK1, HBEGF, PLCG1, CASP8, DMTF1, ID3, CLIC1, NT5C2, ELK4, CCDC85B, PTK7, EXOSC9, SLC30A7, ETF1, ARRB2, SLC35H1, ACSL5, SESTD1, STARD13, CSF2, CMTM6, MYO18A, PER1, BLNK, CIB1, FOSL1, RPS6KA3, SORBS2, CANX, RGS14, TPM3, RALB, FTH1, LZTS2, PCBP4, LTBR, MYCT1, NEDD9, AIG1, PPP2R5C, HOXB6, RASSF1, SKAP2, RGS3, TRAF3, FPGS, LOXL3, ETV5, TMEFF1, SLC25A28, ETS1, THBS2, DNMT1, NEURL2, RHEBL1, EXTL2, NR4A2, DENND3, MMP3, MYO1C, SSH2, ITGA1, CDYL, COX17, DHCR24, MRPL24, TFEC, XPO5, NASP, CYB561D2, TPP2, FSTL1, STK4, STX5, GORASP2, PTPN11, DTX3, AP2B1, MYLIP, FCGR2B, CD93, TREX1, CDH5, ANGPT2, MARK1, TRPC6, NEDD4, ITPR2, TUSC3, CPNE8, GTF2B, PDGFD, CNOT1, CDK5, CDKN1A, ATXN1, RASGRP3, IMP3, IL7R, CTCF, CTSK, PSAP, TIMP1, LIX1L, PTEN, TPM2, BDNF, CDC37, ELK3, MICAL2, ZHX3, ASH1L, SPARC, DNAJA2, CALCRL, ZDHHC5, NUDT21, NDRG4, LAYN, MSN, DNM2, NPR2, TRPC4AP, NDUFS2, DHX15, SRR, PDAP1, SPEG, DLC1, DCK, CLEC7A, SRPRA, TM9SF3, VLDLR, AGPAT1, RNF40, VAMP5, ACTN1, SLC30A4, ATP5PD, ERBIN, BCL9L, MYO1E, PPP1R12A, ADGRA2, ATP8B2, PURA, CLTC, EXTL3, E2F3, SLC4A2, ROBO1, SEMA6C, VASP, PAK3, CAB39, GALNT2, ZBTB7B, VCL, MAPKAPK2, NFKBIE, FURIN, SESN3, MAP2K6, CAPZA1, ZNRF2, HSD3B7, CREM, PDGFRB, MMP9, LIMD2, ELOVL1, DGKZ, FBXW11, SLC4A1AP, FBXL14, ADAMTS4, DGKA, RASA3, CALR, HFE, STRN, CASKIN2, SEC24C, PSME2, ARF4, C1QTNF6, NCK1, ATOH8, TBC1D17, PRICKLE2, RCC2, RHOJ, SLC25A5, SH3BP1, AMFR, HSD11B1, ETV6, ATP13A2, SLPI, AFF1, TSLIG1, CLDN12, FBLIM1, PLXNA2, KLF12, DAB2IP, STAT5B, ITPR1, CCDC80, DCTN2, PUM1, PTPRC, ADAM15, KLF9, WWP2, PUS7L, STIM1, EVL, SF1, ARHGDIB, VPS39, MADD, PARP8, ZBTB33, ECM1, BCL6, EPHA2, NCF2, STK10, TMOD3, KRIT1, TSC22D2, GRK5, BCL2L2, ITGB1, ST7L, FLT1, CCDC91, LDLRAP1, DHPS, ARF6, CHMP1B, BRAF, FHL1, IKBKB, SEMA4C, IL17RE, SERPINI1, ARPC2, ARL6IP5, NHERF1, MLLT10, PELO, ARHGAP12, SEMA3F, IPO7, DHX8, CCL2, RIN2, JUNB, KDELR3, ZMAT3, PDGFB, EIF5A, TRIB1, CTSS, PIK3R4, CLCN3, YWHAH, OTUB2, IL1RN, MCTS1, E2F5, FOXP1, NFAT5, RPL41, HOXC4, SLC39A11, RNF128, DPP3, PKN3, ORMDL2, PPIF, EPC2, LCP1, SHC1, PTPRG, AKT1S1, TBL1XR1, SEC61A1, WWC1, PDCD10, GPC4, PIK3CD, CLSPN, CITED2, TGIF2, NEDD8, DNAJC14, RBBP7, MGLL, CD248, GGNBP2, TRIM25, ARL8B, EGR1, GOLPH3L, HMGA1, RNF138, PIK3R1, MLLT11, PSTPIP1, RAB11B, CNN2, USP3, PRKRIP1, RAC1, PAFAH1B1, TNS2, GMPR2, DAP3, NUFIP2, TLL1, FGFR2, GNG11, CYFIP1, CAP1, LIF, PICALM, SH3BGRL, HYAL2, ZFP91, STX16, TNKS2, CARD6, M6PR, RBMS2, CHIC2, DDIT4, ACTR2, CAVIN2, DCTN3, FBXL5, PLEKHA1, SBF2, BIN1, RORA, TCF12, DES, NR2F6, KCNN4, RHBDF1, ENPP1, VPS25, CKS1B, DOK1, ARHGAP30, TEAD3, DUSP4, BAZ2A, NRP1, RSF1, SOS2, FIBP, TRIM41, IGFBP4, UCKL1, PRKACA, PTPN6, TGFBR2, LIN7C, SMAD5, FCER1G, RHOD, TNFSF13B
Column: mmc2.xlsx-RYTTCCTG_V_ETS2_B-PROBE
Caption: Supplemental Table 2GSEA summary files showing genes in each gene set. Green indicated that gene is present on leading edge when comparing KE versus KCE pancreatic fibroblast culture gene expression

Genes (510): CLEC7A, CLIC1, GOLPH3L, NRXN3, MYO1E, SLC1A5, ATXN1, PKN3, PUM1, GNG11, CTSK, CANX, ID3, TRIM25, PTPN11, TIMM44, KPNB1, ADGRA2, BUB1B, SKAP2, SORBS2, ITGB1, TFEC, TFB1M, CMAS, PTPRG, SLC20A2, SBF2, MLLT10, PDGFB, SRPRA, DUSP4, MAP4K4, AGPAT1, SSH2, PDLIM2, RCC2, NDRG4, COX17, BCL9L, SEMA6C, FZD6, MYH10, TRPC4AP, DCK, EXTL2, BLNK, ETS1, MLLT11, PDCD10, TNFSF13B, ARF6, NFKBIE, SLC35H1, M6PR, MAP2K6, FHL1, TMOD3, TSC22D2, PDGFRA, PDGFD, TLN1, DIXDC1, FOXRED1, UBTF, SERPINI1, TMEFF1, MCTS1, NR4A2, MAPK14, PICALM, CD93, RPS6KA3, STK4, DNAJC14, E2F3, ATP5PD, DZIP1, CALR, VAMP5, PIK3CD, ST7L, WWC1, CREB3, ARRB2, GCNT2, UBE2E3, PLA1A, GRB10, RPL11, DAP3, DNM2, FCER1G, STK10, E2F5, CDC42SE1, RASGRP3, CNOT1, AFF1, LMO4, ATP8B2, RASSF1, DNAJA2, DENND3, ARHGAP12, ANGPT2, PPP1R12A, PTPN6, ELK3, EPHA2, ST13, ZMAT3, CDH5, ETNK1, BRAF, NPR2, MEF2C, OSBPL3, CTSS, CTCF, EGR3, TBC1D17, SHC1, MYLIP, SLC25A28, RBBP7, TREX1, ITPR3, RHEBL1, RPS20, RAB10, UBE2L3, DAB2IP, RPL23, SLPI, IL17RE, SPARC, GALNT2, CAB39, ZHX3, NEDD4, BCL3, RPL41, EXOSC9, RBBP4, TAGLN2, JUNB, ARPC2, PELO, PRKACB, FXYD5, NHERF1, TGIF2, FEM1C, LIF, PDAP1, MOAP1, CIB1, DTX3, MYCT1, CLSPN, DGKZ, IL7R, ESRRA, PPIF, SEC24C, FBLIM1, PTPRC, VCL, NEDD9, ZBTB7B, GRK5, NCF4, RHBDF1, ZNRF2, TIMP1, TCP11L2, GTF2B, TUSC3, PSTPIP1, LOXL3, CBLB, PUS7L, NDUFS2, MMP9, FBXL14, DNMT1, OMA1, PHC1, DHCR24, ADAMTS4, SPEG, MRPL24, STX5, BIN1, TGFBR2, RAC1, MAPKAPK2, ETV6, FBXW11, CARD6, CAPZA1, CAP1, NUDT21, MSN, CDYL, MARK1, AKT1S1, FPGS, TYROBP, POLR1D, TBL1XR1, HBEGF, PRKACA, CCDC80, PLCG1, NT5C2, FLNB, RNF138, SH3BGRL, ARHGAP30, ACTR2, HYAL2, NKX2-8, WDR81, HSD3B7, OTUB2, BCL6, GORASP2, ABR, ITGA1, HSD11B1, LTBP3, RGS3, HM13, RAP2C, LIX1L, LIMD2, CLCN3, RGS14, RAB11B, CSF2, H3-3A, ZBTB33, MBNL1, MOSPD1, TSLIG1, PAK3, TPM2, TRIP10, BCL2L2, STX16, NFAT5, GPC4, ATOH8, CUEDC1, DOCK4, STRN, ELOVL1, WWP2, TEAD3, SLC4A2, TPM3, USP3, CYB561D2, CHMP1B, DDIT4, ITPR2, SH3BP1, IPO7, ARL6IP5, TNS2, ECM1, TRPC6, CYFIP1, DES, RORA, VEGFD, VPS39, VASP, CNN2, TLL1, ITPR1, SS18, HFE, DHX8, PURA, TRAF3, ARL8B, RASA3, AMD1, NEDD8, DALRD3, LAYN, ETV5, EGFL7, CDKN1A, RBMS2, LCP1, PLEKHA1, DMTF1, SLC30A7, FURIN, LIMK2, NFIA, CREM, RNF40, RASA2, CCL20, IMP3, NLK, CAVIN2, STIM1, RNF128, PSME2, C1QTNF6, SSH1, CD2AP, EXTL3, CLDN12, PGM1, THBS2, SP3, CKS1B, PRKAG2, STRBP, NCK1, CDC37, MYO1C, RIN2, CHIC2, ENPP2, BAZ2A, CLTC, GDNF, SMAD3, DCTN2, CITED2, KLF12, SEMA4C, ARF4, NCALD, CDK2AP2, PRICKLE2, MYO10, CD248, TSC22D4, ALDH16A1, MGLL, ADAM15, RHOJ, MYO18A, TGFB3, CCDC91, IGF1, RSF1, CALM2, PIK3R1, DHX15, ACSL5, ARPC5L, GNL2, ETF1, PCDH7, STAT5B, PLXNA2, PRKRIP1, TRIB1, BABAM2, ERF, EMC3, LDLRAP1, IGFBP4, CAST, COXFA4, FOSL1, FBXL5, PIK3R4, FLT1, FOXP1, GAB2, SH2B3, GPX1, RUVBL1, IGF2R, DOK1, TPP2, LNX2, IKBKB, STARD13, EPC2, NRP1, SIPA1, ROBO1, ARHGDIB, HDDC3, KDELR3, CDK5, EVL, CASKIN2, LTBR, PAFAH1B1, SH3KBP1, CCR1, HIVEP2, BDNF, HOXC4, TM9SF3, CD40, ARHGEF2, LZTS2, RAB11A, SESN3, SMAD5, PTEN, SMG6, CALD1, PCBP4, FTH1, TNKS2, FCGR2B, QSER1, LSP1, ERBIN, HOXB6, ENPP1, YIF1A, ATP13A2, PTK7, NASP, SH3BP4, SLC39A11, MMP3, ACTB, HMGA1, SEMA3F, NR2F6, CCL2, AMFR, RPS6KA4, SNF8, YWHAH, KRIT1, DHPS, EGR1, EIF5A, SESTD1, PPP2R5C, AP2B1, FGFR2, PDGFRB, MICAL2, RHOD, RIN1, ASH1L, KLF9, UCKL1, VPS25, CASP8, NUFIP2, ZFP91, NFKB1, CMTM6, GMPR2, PER1, KCNN4, TCF12, PARP8, UBE2B, TIAL1, TRIM41, ABL1, SH3BP5L, SEC61A1, MADD, DCTN3, BIN3, SLC25A5, LIN7C, CPNE8, SF1, CRK, NEURL2, MID1, SLC4A1AP, YARS1, SOS2, NCF2, DLC1, ORMDL2, CALCRL, DKK2, ELK4, VLDLR, AIG1, ZDHHC5, PSAP, VAMP8, ACTN1, CCDC85B, FSTL1, RALB, POLD4, SRR, DGKA, DPP3, SLC30A4, FIBP, XPO5, IL1RN
Column: mmc2.xlsx-RYTTCCTG_V_ETS2_B-GENE_SYMBOL
Caption: Supplemental Table 2GSEA summary files showing genes in each gene set. Green indicated that gene is present on leading edge when comparing KE versus KCE pancreatic fibroblast culture gene expression

Genes (86): TNNT2, APOE, C1QC, C1QA, CYBB, CCR5, MSX2, DSP, F13A1, ST8SIA4, PRELP, ACTA1, ASB5, CD68, PERP, VNN1, NPNT, RAB27B, PF4, NR4A1, PLEK, TNFRSF11B, CCL3, LPXN, BEX1, KCNAB1, CGREF1, FLT1, ITGAM, MMP12, CYP7B1, TLL1, TBX15, CCR1, LDB3, GJB3, SERPINB2, CTSS, CLEC6A, FGF7, EMCN, RASSF6, ANXA8, ITGB2, FCGR1A, PYGL, H4C8, LUM, ARG1, FGF2, GCG, CHGB, HDGFL3, KLK8, KLHDC8A, STYK1, SORBS2, C3, NRN1, PTPRZ1, CD36, EGR3, ARSJ, IGSF11, CD93, PTPRC, ALDH1A1, GALNT18, EGR2, CDH5, MRC1, EPHA4, LRRC4C, C1QB, DDX3Y, CLEC4D, CD48, UTY, ITGBL1, SEMA7A, CD34, CLCA1, BTC, MSR1, SHC4, EREG
Column: mmc1.xlsx-Sheet1-gene_name
Caption: Supplemental Table 1Table of top 50 up- and downregulated genes in pancreatic fibroblast cultures isolated from KE or KCE animals. All values are presented as RMA

Paper: PMC5031867
